Paper: PMC9251305 (part 3 of 3)
Source: Rummagene, which extracts columns of genes from supplementary tables. Genes are given as human symbols even where the study used another organism, and not in the table's order.

Column: Table3.XLSX-Sheet1-gene
Caption: Click here for additional data file
Genes (2186): AASS ABCA1 ABCA13 ABCA2 ABCB1 ABCB4 ABCB5 ABCC2 ABCF2 ABHD11 ABI1 ABITRAM ABL1 ABLIM1 ABO ABRA ABRAXAS2 ACADSB ACBD5 ACER2 ACO1 ACSL5 ACSM6 ACTA2 ACTB ACTL6B ACTR1A ACTR3B ACTR3C ADAM12 ADAM18 ADAM2 ADAM22 ADAM28 ADAM32 ADAM7 ADAM8 ADAM9 ADAMDEC1 ADAMTS13 ADAMTS14 ADAMTSL1 ADAMTSL2 ADAP1 ADARB2 ADCK5 ADCY1 ADCY8 ADD3 ADGRA1 ADGRA2 ADGRB1 ADHFE1 ADIRF ADK ADO ADRA1A ADRB1 ADRB3 AEBP1 AFAP1L2 AGAP3 AGAP4 AGAP5 AGAP9 AGBL3 AGFG2 AGO2 AGPAT2 AGR2 AGR3 AGTPBP1 AHCYL2 AIF1L AIFM2 AK1 AK8 AKAP9 AKNA AKR1B1 AKR1B10 AKR1B15 AKR1C1 AKR1C2 AKR1C3 AKR1C4 AKR1C8 AKR1D1 AKR1E2 ALAD ALDH18A1 ALDH1A1 ALDH1B1 ALDOB ALKAL1 ALKBH4 ALOX5 AMBP AMPH AMZ1 ANGPT2 ANK1 ANK3 ANKIB1 ANKMY2 ANKRD1 ANKRD16 ANKRD18A ANKRD18B ANKRD2 ANKRD22 ANKRD26 ANKRD30A ANKS6 ANLN ANP32B ANTXRL ANXA1 ANXA11 ANXA13 ANXA7 ANXA8 ANXA8L1 AOAH AOC1 AOPEP AP1S1 AP3M1 AP3M2 AP4M1 AP5Z1 APBA1 APBB1IP APTX AQP3 AQP7 ARC ARF5 ARFGEF1 ARHGAP19 ARHGAP21 ARHGAP22 ARHGAP39 ARHGEF10 ARHGEF35 ARHGEF39 ARHGEF5 ARID3C ARID5B ARL3 ARL5B ARMC10 ARMC3 ARMH3 AS3MT ASAH1 ASAH2 ASAH2B ASAP1 ASB10 ASB13 ASB15 ASB6 ASH2L ASIC3 ASL ASNS ASPH ASPN ASS1 ASTN2 ASZ1 ATE1 ATG9B ATOSB ATP5F1C ATP6V0A4 ATP6V0D2 ATP6V0E2 ATP6V1B2 ATP6V1C1 ATP6V1H ATRNL1 ATXN7L1 AUH AUTS2 AVL9 AVPI1 AZGP1 B4GALT1 BAALC BAAT BAG1 BAG3 BAIAP2L1 BAZ1B BBS9 BCAP29 BCCIP BEND7 BHLHE22 BHLHE40 BICC1 BIN3 BLK BLNK BLVRA BMP1 BMPER BMS1 BNC2 BNIP3L BOP1 BRAT1 BRD10 BRD3 BRF2 BRINP1 BSPRY BTAF1 BTBD16 BTRC BZW2 C10orf120 C10orf53 C10orf67 C10orf71 C10orf88 C10orf90 C1GALT1 C1QL3 C5 C7orf25 C7orf33 C7orf57 C8G C8orf34 C8orf48 C8orf58 C8orf74 C8orf82 C8orf88 C8orf89 C9orf152 C9orf153 C9orf43 C9orf57 C9orf72 C9orf78 C9orf85 CA1 CA13 CA2 CA3 CA8 CA9 CAAP1 CABCOCO1 CACFD1 CACNA1B CACNA2D1 CACNB2 CACUL1 CADPS2 CALCR CALD1 CALHM1 CALHM3 CALML3 CALN1 CALU CALY CAMK1D CAMK2B CAMK2G CAMSAP1 CAPZA2 CARD11 CARD19 CARNMT1 CASD1 CASP2 CASP7 CATSPERQ CAV1 CAV2 CBLL1 CC2D2B CCAR1 CCAR2 CCDC107 CCDC136 CCDC146 CCDC171 CCDC180 CCDC183 CCDC25 CCDC3 CCDC6 CCDC7 CCIN CCL24 CCL26 CCM2 CCN4 CCNE2 CCNJ CCNY CCSER2 CCT6A CCZ1 CCZ1B CD274 CD36 CD72 CDC123 CDC14C CDCA2 CDCA7L CDH17 CDH23 CDHR3 CDK1 CDK13 CDK14 CDK20 CDK5 CDK5RAP2 CDK6 CDK9 CDKN2A CEL CELF2 CEMIP2 CENPP CEP55 CEP78 CERCAM CFAP157 CFAP418 CFAP43 CFAP46 CFAP58 CFAP69 CFAP70 CFAP77 CFAP95 CFTR CH25H CHAT CHCHD3 CHCHD7 CHD7 CHLSN CHMP7 CHN2 CHPF2 CHRAC1 CHRM2 CHRNA2 CHRNA6 CHST12 CHST15 CHUK CIBAR1 CIMIP2A CISD1 CIZ1 CLCN1 CLDN23 CLIC3 CLIP2 CLTA CLU CLXN CNBD1 CNGB3 CNNM1 CNNM2 CNOT4 CNOT7 CNPY1 CNPY4 CNTFR CNTLN CNTNAP2 CNTNAP3 CNTNAP3B CNTRL COA1 COBL COG5 COL13A1 COL14A1 COL15A1 COL17A1 COL1A2 COL22A1 COL26A1 COL27A1 COL28A1 COL5A1 COLEC10 COPG2 COPS5 COPS6 COQ4 COX15 COX6C CPA1 CPA2 CPA4 CPA5 CPEB3 CPED1 CPN1 CPNE3 CPQ CPVL CPXM2 CRAT CRB2 CREB3L2 CREB5 CREM CRH CRHR2 CRISPLD1 CROT CRPPA CRTAC1 CRYGN CSGALNACT1 CSGALNACT2 CSMD1 CSMD3 CSPP1 CSTF2T CTAGE15 CTAGE4 CTAGE6 CTAGE8 CTBP2 CTHRC1 CTNNA3 CTNNAL1 CTSL CTSV CTTNBP2 CUBN CUL1 CUL2 CUX1 CXCL12 CYC1 CYLC2 CYP11B1 CYP11B2 CYP17A1 CYP26A1 CYP26C1 CYP2C18 CYP2C19 CYP2C8 CYP2E1 CYP2W1 CYP3A4 CYP3A7 CYP3A7-CYP3A51P CYP51A1 CYP7B1 CYREN CYRIB CYSRT1 CYTH3 DAB2IP DAGLB DAPK1 DBF4 DBH DBNL DCAF12 DCAF13 DCLRE1A DCLRE1C DCTN3 DCTN6 DDC DDHD2 DDIT4 DDX21 DDX31 DDX50 DDX56 DECR1 DEFA4 DEFB1 DEFB107A DEFB134 DEFB136 DEFB4B DENND10 DENND11 DENND1A DENND2A DENND3 DENND4C DEPTOR DGAT1 DGKB DGKI DHTKD1 DHX32 DIP2C DIPK1B DKK1 DLC1 DLD DLG5 DLGAP2 DMAC1 DMBT1 DMRT1 DMRT2 DMRT3 DMRTA1 DMTF1 DMTN DNA2 DNAAF11 DNAAF5 DNAH11 DNAI1 DNAJA1 DNAJB12 DNAJB6 DNAJB9 DNAJC1 DNAJC12 DNAJC25 DNAJC30 DNAJC9 DNM1 DNMBP DNTT DOCK1 DOCK4 DOCK5 DOCK8 DOLPP1 DPCD DPM2 DPP6 DPP7 DPY19L1 DPY19L4 DPYS DPYSL2 DPYSL4 DSCC1 DTX2 DUS4L DUSP29 DUSP4 DUSP5 DYDC1 DYDC2 DYNC1I1 DYNC2I1 DYNC2I2 EBAG9 EBF2 EBF3 EBLN1 ECD ECHDC3 ECHS1 ECM2 EDRF1 EEF1D EEIG1 EEPD1 EFR3A EGFL7 EGFR EGR2 EGR3 EHMT1 EIF2AK1 EIF3A EIF3B EIF4EBP2 ELAPOR2 ELAVL2 ELMO1 ELN ELP1 ELP3 EMC2 EMX2 ENDOG ENG ENO4 ENPP2 ENTPD1 ENTPD2 ENTPD4 ENTPD7 ENTPD8 ENTR1 ENY2 EPB41L4B EPC1 EPDR1 EPHA1 EPHB4 EPHX2 EPPK1 EQTN ERCC6 ERCC6L2 ERI1 ERICH1 ERMP1 ERP44 ERV3-1 ESCO2 ESRP1 ESYT2 ETV1 EXD3 EXOC4 EXOC6 EXOSC1 EXOSC3 EXT1 EXTL3 EYA1 EZH2 FABP12 FABP9 FAM120A FAM120AOS FAM131B FAM135B FAM13C FAM149B1 FAM163B FAM167A FAM170B FAM171A1 FAM180A FAM185A FAM204A FAM20C FAM219A FAM220A FAM221A FAM221B FAM24B FAM25A FAM25C FAM53B FAM78A FAM86B1 FAM86B2 FAM90A10 FAM90A7 FAM91A1 FANCC FANCG FANK1 FAS FASTK FASTKD4 FBH1 FBP1 FBP2 FBXL13 FBXL18 FBXL6 FBXO10 FBXO16 FBXO25 FBXO32 FBXO43 FBXW2 FCN2 FDFT1 FER1L6 FERD3L FEZF1 FFAR4 FGD3 FGF17 FGF20 FGFR1 FGFR2 FHIP2A FHIP2B FIBCD1 FIGNL1 FIS1 FKBP15 FKBP6 FKBP9 FKTN FLNC FNBP1 FOCAD FOXD4 FOXD4L3 FOXD4L4 FOXD4L5 FOXD4L6 FOXE1 FOXH1 FOXI2 FOXK1 FOXP2 FRA10AC1 FREM1 FRG2B FRMD3 FRMD4A FRMPD1 FRMPD2 FRRS1L FSD1L FUOM FXN FXYD4 FZD3 FZD6 FZD8 GABBR2 GAL3ST4 GALNT11 GALNT12 GALNT17 GALNTL5 GAPVD1 GARIN1A GARIN1B GARNL3 GATA3 GATA4 GBA2 GBF1 GBGT1 GBX1 GCC1 GCK GCNT1 GDA GDAP1 GDF10 GDF2 GDI2 GET4 GFRA1 GFRA2 GFUS GGCT GGH GHITM GIGYF1 GIMAP4 GIMAP6 GIMAP7 GINS4 GJD4 GKAP1 GLCCI1 GLDC GLE1 GLI3 GLI4 GLIPR2 GLIS3 GLRX3 GLT6D1 GLUD1 GML GNA14 GNAT3 GNRH1 GOLGA1 GOLGA2 GOLM1 GPAM GPAT4 GPC2 GPIHBP1 GPNMB GPR107 GPR141 GPR158 GPR26 GPR37 GPR85 GPRIN2 GPSM1 GPT GRB10 GRHPR GRID1 GRID2IP GRIN1 GRIN3A GRINA GRK5 GRM3 GRM8 GSAP GSDMC GSDMD GSDME GSN GSR GSTO1 GSTO2 GTF2E2 GTF2I GTF2IRD1 GTF2IRD2 GTF2IRD2B GTF3C4 GTPBP10 GTPBP4 GUSB HABP2 HABP4 HACD1 HACD4 HAUS6 HBP1 HDAC9 HDHD3 HECW1 HELLS HERC4 HEY1 HGF HGSNAT HHLA1 HIBADH HIP1 HIPK2 HK1 HKDC1 HMBOX1 HMCN2 HMX3 HNF4G HNRNPA2B1 HNRNPF HOGA1 HOOK3 HOXA1 HOXA2 HOXA4 HOXA7 HPS1 HPSE2 HR HRCT1 HSD17B3 HSDL2 HSF1 HSPA12A HSPA14 HTR5A HTR7 HTRA1 HTRA4 HUS1 HYCC1 IARS1 ICA1 IDI2 IDNK IDO1 IDO2 IFIT1 IFIT1B IFIT2 IFIT3 IFIT5 IFNA4 IFNB1 IFNK IFT22 IFT56 IFT74 IGF2BP3 IGFBP3 IGFBPL1 IKBKB IKZF1 IL11RA IL15RA IL2RA IL33 IL6 IL7 IMMP2L IMPDH1 INHBA INMT INPP5F INSYN2A INTS1 INTS10 INTS15 INTS8 INTS9 INVS IPPK IQCE IQUB IRF5 ITGA8 ITGB1 ITGB8 ITIH2 ITIH5 ITPRID1 IZUMO3 JAK2 JAKMIP3 JAZF1 JCAD JMJD1C JRK KANK1 KAT6A KAT6B KAZALD1 KBTBD2 KCNB2 KCNH2 KCNIP2 KCNK9 KCNMA1 KCNQ3 KCNT1 KCNU1 KCNV2 KCP KCTD7 KCTD9 KDELR2 KDM4C KHDRBS3 KIAA1217 KIAA1549 KIAA1958 KIF12 KIF13B KIF20B KIF24 KIF5B KIFC2 KIN KLF10 KLF14 KLF9 KLHDC10 KLHL38 KLHL7 KMT2C KMT2E KNDC1 KPNA7 KRABD3 KRIT1 KYAT1 LAMB1 LAMB4 LAMC3 LAMTOR4 LANCL2 LAPTM4B LAT2 LCN1 LCN10 LCN15 LCN2 LCN6 LCN8 LCN9 LCNL1 LCOR LDB3 LETM2 LFNG LGI1 LGI3 LHFPL3 LHPP LHX3 LHX6 LIMK1 LINGO2 LIPA LIPF LIPJ LIPK LIPM LIPN LMBR1 LMOD2 LMTK2 LONRF1 LOXL2 LOXL4 LPAR1 LPL LRCH4 LRGUK LRIT1 LRIT2 LRMDA LRRC14 LRRC17 LRRC18 LRRC20 LRRC24 LRRC27 LRRC4 LRRC61 LRRC72 LRRC8A LRRCC1 LRRD1 LRSAM1 LRWD1 LSM1 LSM5 LSM8 LURAP1L LY6D LY6K LYN LYNX1 LYZL1 LYZL2 LZTS1 LZTS2 MACC1 MACROH2A2 MAD1L1 MAF1 MAFA MAFK MAGI2 MAK16 MAL2 MALRD1 MALSU1 MAMDC2 MAMDC4 MAN1B1 MAP3K8 MAPK15 MAPK8 MAPKAP1 MARVELD1 MASTL MAT1A MATCAP2 MATN2 MBL2 MBOAT4 MCM10 MCM4 MCM7 MCMBP MCMDC2 MCPH1 MCU MDFIC MDH2 MED22 MED27 MED30 MEGF9 MEIG1 MELK MEOX2 MEPCE MEST MET METTL27 METTL2B MFHAS1 MGAM MGAM2 MGMT MICALL2 MICU1 MICU3 MINDY4 MINPP1 MIOS MKI67 MKLN1 MKRN1 MKX MLLT3 MLXIPL MMD2 MMP16 MMP21 MMRN2 MMS19 MOB3B MOGAT3 MORN4 MOSPD3 MPDZ MPP7 MRC1 MRM2 MROH1 MROH5 MROH6 MRPL13 MRPL15 MRPL32 MRPL43 MRPS16 MRPS17 MRPS2 MSC MSMP MSR1 MSRA MSRB2 MSS51 MTAP MTBP MTDH MTERF1 MTG1 MTMR7 MTMR9 MTPAP MTSS1 MTURN MTUS1 MUC12 MUC17 MUC3A MUSK MVB12B MYL10 MYL7 MYMK MYO1G MYO3A MYOF MYOM2 MYOZ1 MYPN NAA35 NACAD NACC2 NAIF1 NAMPT NAPEPLD NAPRT NAT1 NAT16 NAT2 NBN NCAPG2 NCBP1 NCF1 NCOA2 NCOA4 NCS1 NDOR1 NDRG1 NDST2 NDUFA5 NDUFA8 NDUFAF6 NDUFB6 NDUFB9 NEBL NECAB1 NEFM NEIL2 NEK6 NELFB NET1 NEURL1 NFE2L3 NFIB NFKB2 NFX1 NHLRC2 NINJ1 NIPAL2 NIPSNAP2 NIPSNAP3A NIPSNAP3B NKAIN3 NKX2-6 NKX6-2 NME8 NMRK1 NMT2 NOBOX NOC3L NOD1 NODAL NOL6 NOLC1 NOS3 NOTCH1 NOXA1 NPC1L1 NPDC1 NPFFR1 NPM2 NPR2 NPSR1 NPTX2 NPY NPY4R2 NR5A1 NR6A1 NRAP NRCAM NRF1 NRG1 NRG3 NRP1 NSD3 NSMAF NSMCE2 NSMCE4A NSMF NSUN5 NSUN6 NT5C2 NT5C3A NTAQ1 NTMT1 NTNG2 NTRK2 NUB1 NUDCD1 NUDCD3 NUDT1 NUDT13 NUDT18 NUDT5 NUGGC NUP205 NUP214 NUP42 NUTM2A NUTM2B NUTM2F NUTM2G NYAP1 OAT OBP2A OBP2B OC90 OCM OCM2 ODAD2 ODF1 ODF2 OGA OGDH OGDHL OIT3 OLAH OLFM1 OLFML2A OPALIN OPLAH OPN1SW OPN4 OPTN OR13C2 OR13C3 OR13C5 OR13C8 OR13C9 OR13D1 OR13F1 OR13J1 OR1B1 OR1J1 OR1J2 OR1J4 OR1L1 OR1L4 OR1L6 OR1L8 OR1N1 OR1N2 OR1Q1 OR2A14 OR2A2 OR2A25 OR2A42 OR2A5 OR2A7 OR2F1 OR2F2 OR6B1 ORAI2 ORC5 ORM1 OSBPL3 OXR1 P4HA1 PABPC1 PAEP PAG1 PALD1 PALM2AKAP2 PANK1 PAOX PAPOLB PAPPA PAPSS2 PARD3 PARG PARP12 PAX2 PAX5 PAXIP1 PAXX PBLD PBX3 PCBD1 PCDH15 PCLO PCM1 PCMTD1 PCSK5 PDCD11 PDCD1LG2 PDCD4 PDE1C PDE6C PDGFA PDIA4 PDK4 PDLIM2 PDP1 PDSS1 PDZD7 PDZD8 PEBP4 PENK PEX1 PEX2 PFKFB3 PFKP PGAP4 PGBD3 PHF14 PHF19 PHF2 PHF20L1 PHF24 PHKG1 PHTF2 PHYH PHYHIP PHYHIPL PI15 PI4K2A PIERCE1 PIGO PIK3AP1 PIK3CG PILRA PILRB PIP4K2A PIP5K1B PIP5KL1 PITRM1 PITX3 PIWIL2 PKD1L1 PKD2L1 PKHD1L1 PKN3 PLA2G12B PLAC9 PLAT PLAU PLCE1 PLEC PLEKHA1 PLEKHA2 PLEKHS1 PLIN2 PLOD3 PLPBP PLPP4 PLPP5 PLPP7 PLXDC2 PLXNA4 PMS2 PNLIP PNLIPRP1 PNLIPRP2 PNLIPRP3 PNMA2 PNPLA7 PODXL POFUT3 POLB POLD2 POLL POLR1E POLR1F POLR2J POLR2J2 POLR2J3 POLR3A POLR3D POM121 POM121C POM121L12 POMK POMT1 POMZP3 PON1 PON2 PON3 POP1 POR POT1 POU5F1B POU6F2 PPDPFL PPP1R16A PPP1R17 PPP1R26 PPP1R3A PPP1R3B PPP1R9A PPP2R2A PPP2R2D PPP3CC PPP6C PPRC1 PRAG1 PRAP1 PRDM12 PRDM14 PRDX3 PREX2 PRF1 PRKACG PRKAG2 PRKAR1B PRKAR2B PRKCQ PRKDC PRKG1 PRKRIP1 PRLHR PROSER2 PRPF18 PRPF4 PRPS1L1 PRR15 PRR23D2 PRRC2B PRRT4 PRSS1 PRSS3 PRSS37 PRSS55 PRSS58 PRTFDC1 PRUNE2 PRXL2A PSAP PSAT1 PSCA PSD PSD3 PSIP1 PSMA2 PSMC2 PSMD5 PSPH PSTK PTAR1 PTBP3 PTCH1 PTCHD3 PTER PTF1A PTGDS PTGES PTGES2 PTGR1 PTK2 PTK2B PTN PTPA PTPDC1 PTPN12 PTPRD PTPRE PTPRN2 PTPRZ1 PTRH1 PUF60 PUM3 PURG PUS7 PVRIG PWWP2B PXDNL PYCR3 PYROXD2 QSOX2 R3HCC1 R3HCC1L RAB11FIP1 RAB11FIP2 RAB14 RAB18 RAB2A RABEPK RABGAP1 RABGEF1 RABL6 RAC1 RAD23B RAD54B RADIL RALGDS RALGPS1 RALYL RAMP3 RAPGEF1 RAPGEF5 RARRES2 RASA4 RASA4B RASEF RASGEF1A RASSF4 RB1CC1 RBAK RBAK-RBAKDN RBM17 RBM20 RBM33 RBM48 RBP3 RC3H2 RCL1 RDH10 RECK RECQL4 REEP3 RELN REPIN1 RET REXO4 RFK RGP1 RGS10 RGS22 RGS3 RHBDD2 RHEB RHOBTB1 RHOBTB2 RHPN1 RIC1 RIDA RIGI RIMS2 RINT1 RIPK2 RMDN1 RMI1 RNF122 RNF139 RNF183 RNF19A RNF20 RNF216 RNF224 RNF32 RNF38 RNLS ROR2 RORB RP1L1 RP9 RPL7 RPP30 RPS24 RPS6 RRM2B RRP12 RRS1 RSPH10B2 RSPO2 RSU1 RTKN2 RUFY2 RUNX1T1 RUSC2 RXRA SACK1A SACK1H SAMD12 SAMTOR SAPCD2 SAR1A SARAF SARDH SAXO1 SBSPON SCAI SCARA3 SCARA5 SCD SCIN SCRIB SCRT1 SDC2 SDCBP SDK1 SEC16A SEC23IP SEC24C SEC61A2 SEC61G SECISBP2 SEM1 SEMA3A SEMA3C SEMA3D SEMA3E SEMA4D SEMA4G SEPHS1 SEPTIN14 SEPTIN7 SERPINE1 SET SETX SFMBT2 SFRP1 SFRP4 SFTPA1 SFTPA2 SFTPC SFTPD SFXN2 SFXN3 SFXN4 SGCE SGCZ SGMS1 SGPL1 SH2B2 SH2D3C SH2D4A SH2D4B SH3GL2 SH3GLB2 SH3PXD2A SHARPIN SHB SHC3 SHH SHLD2 SHOC1 SHTN1 SIGMAR1 SIRT1 SIT1 SLC10A5 SLC12A9 SLC13A1 SLC13A4 SLC18A1 SLC18A2 SLC18A3 SLC1A1 SLC24A2 SLC25A13 SLC25A16 SLC25A25 SLC25A28 SLC25A37 SLC25A51 SLC26A3 SLC26A4 SLC26A5 SLC29A3 SLC29A4 SLC2A6 SLC2A8 SLC30A8 SLC31A1 SLC31A2 SLC34A3 SLC35B4 SLC35G1 SLC35G5 SLC37A3 SLC39A12 SLC39A14 SLC39A4 SLC44A1 SLC45A4 SLC46A2 SLC4A2 SLC52A2 SLC68A1 SLC71A2 SLC7A13 SLC7A2 SLIT1 SLK SLURP1 SMARCA2 SMARCD3 SMC3 SMC5 SMKR1 SMO SMU1 SMURF1 SNAI2 SNAPC4 SND1 SNTB1 SNTG1 SNX10 SNX13 SNX16 SNX30 SNX31 SNX8 SOHLH1 SORBS1 SORBS3 SORCS1 SORCS3 SOSTDC1 SOX17 SOX7 SP4 SP8 SPAG1 SPAG11A SPAG11B SPAG6 SPAG8 SPAM1 SPATA31A1 SPATA31A3 SPATA31A5 SPATA31A6 SPATA31C1 SPATA31C2 SPATA31D1 SPATA31E1 SPATA31F1 SPATA31G1 SPATA6L SPDYE1 SPDYE2 SPDYE3 SPDYE5 SPDYE6 SPIDR SPMIP4 SPMIP6 SPMIP7 SPOCK2 SPOUT1 SPRN SPTAN1 SPTLC1 SQLE SRI SRPK2 SRRM3 SRRT SSC4D ST18 ST6GALNAC4 ST6GALNAC6 ST7 ST8SIA6 STAG3 STAM STAMBPL1 STAR STARD3NL STAU2 STC1 STEAP1 STEAP1B STEAP2 STEAP4 STK17A STK31 STK32C STMN2 STMN4 STN1 STOML2 STOX1 STPG3 STRA8 STRBP STRIP2 STX17 STX1A STYXL1 SUFU SUGCT SULF1 SUMF2 SUN1 SUN3 SURF1 SURF2 SURF4 SUSD1 SUV39H2 SVEP1 SVIL SVOPL SYBU SYCE1 SYK SYNPO2L SYPL1 SYT15 TACC1 TACC2 TACR2 TAF3 TAF5 TAF6 TARP TAS2R3 TAS2R38 TAS2R4 TAS2R41 TAS2R5 TAS2R60 TASOR2 TAX1BP1 TBATA TBC1D12 TBC1D13 TBC1D2 TBC1D31 TBX20 TBXAS1 TCAF1 TCAF2 TCERG1L TCIM TCTN3 TDRD1 TDRD7 TDRP TECPR1 TECTB TEK TERF1 TES TESK1 TET1 TEX10 TEX15 TFR2 TG TGS1 THEM6 THNSL1 THSD7A TIAL1 TIGD5 TIMM23 TIMM23B TJP2 TLE1 TLE4 TLL2 TLN1 TLR4 TLX1 TM2D2 TM9SF3 TMC1 TMED4 TMEM106B TMEM120A TMEM130 TMEM140 TMEM176A TMEM176B TMEM178B TMEM184A TMEM209 TMEM213 TMEM236 TMEM245 TMEM250 TMEM254 TMEM26 TMEM268 TMEM270 TMEM273 TMEM38B TMEM68 TMEM71 TMEM72 TMEM8B TMOD1 TNC TNFRSF10A TNFRSF10B TNFRSF10D TNFRSF11B TNFSF15 TNFSF8 TNKS TNKS2 TNPO3 TNRC18 TNS3 TOMM7 TONSL TOP1MT TOPORS TOR1B TOR2A TOX TP53INP1 TPD52 TPD52L3 TPM2 TRAF1 TRAM1 TRAPPC14 TRAPPC9 TRDMT1 TRIB1 TRIM14 TRIM24 TRIM4 TRIM56 TRIM74 TRIM8 TRIP6 TRMO TRMT9B TRPA1 TRPM3 TRPM6 TRPS1 TRPV5 TRRAP TSC1 TSC22D4 TSGA13 TSNARE1 TSPAN12 TSPAN13 TSPAN14 TSPAN15 TSPAN33 TSPYL5 TSTD2 TTC16 TTC39B TTF1 TTI2 TTLL11 TTPA TTYH3 TUBAL3 TUBB8 TUBGCP2 TUSC1 TUSC3 TUT7 TXN TYSND1 TYW1 TYW2 UAP1L1 UBAC1 UBAP1 UBAP2 UBE2H UBE3C UBQLN1 UBR5 UBXN2B UBXN8 UCK1 UCMA UCN3 UFSP1 UGCG UMAD1 UNC13B UNC5B UNC5D UPF2 UPK3B URGCP UROS USP17L2 USP17L3 USP17L7 USP20 USP42 USP54 USP6NL UTF1 VAV2 VCL VCP VDAC2 VENTX VIPR2 VIRMA VOPP1 VPS13A VPS13B VPS37A VPS41 VPS50 VSIR VSTM2A VSTM4 VWA2 VWDE VXN WAC WAPL WASHC1 WASHC2C WASHC5 WASL WBP1L WDFY4 WDR11 WDR37 WDR38 WDR5 WDR86 WDR91 WDR97 WHRN WIPF3 WIPI2 WNK2 WRN WWP1 XKR4 XKR5 XPNPEP1 XPO7 YAE1 YKT6 YME1L1 YWHAG ZAN ZBTB34 ZBTB43 ZBTB5 ZBTB6 ZC2HC1A ZC3H3 ZC3HAV1 ZC3HC1 ZCCHC24 ZCWPW1 ZDHHC12 ZDHHC2 ZDHHC21 ZDHHC6 ZEB1 ZER1 ZFAND1 ZFAND5 ZFAT ZFHX4 ZFP37 ZFP41 ZFPM2 ZFTRAF1 ZFYVE27 ZHX2 ZMAT4 ZMIZ1 ZMYND11 ZNF107 ZNF117 ZNF138 ZNF16 ZNF169 ZNF212 ZNF239 ZNF250 ZNF251 ZNF277 ZNF282 ZNF3 ZNF316 ZNF33A ZNF33B ZNF34 ZNF365 ZNF395 ZNF398 ZNF425 ZNF438 ZNF462 ZNF467 ZNF479 ZNF485 ZNF487 ZNF488 ZNF503 ZNF517 ZNF596 ZNF618 ZNF623 ZNF658 ZNF679 ZNF680 ZNF696 ZNF7 ZNF705D ZNF705G ZNF707 ZNF713 ZNF727 ZNF735 ZNF736 ZNF746 ZNF775 ZNF777 ZNF804B ZNF853 ZNF862 ZNF883 ZNF92 ZNG1A ZNG1E ZNG1F ZP3 ZPBP ZRANB1 ZSCAN21 ZSWIM8 ZWINT ZYX
